Paper: PMC3392050
Gene lists read by software from the paper's tables and supplementary files (Rummagene). Names were converted to human gene symbols, whatever the organism studied; row order is not kept.

Column: 106-joint_summit_t2012.nxml--Gene_Symbol
Caption: differentially expressed (p < 0.05, |MFC| > 1.5) in at least 5 different datasets (**Table 2**)  Top 10 genes differentially expressed genes in at least five microarrays with p < 0.05 and |MFC| > 1.5MMP7LUMCXCR4GPNMBASPNMT1MAQP3FZD5ST3GAL6SLC1A1
Genes (10): ST3GAL6, LUM, CXCR4, MMP7, FZD5, MT1M, SLC1A1, ASPN, AQP3, GPNMB
